Gene lists read by software from the paper's tables and supplementary files (Rummagene). Names were converted to human gene symbols, whatever the organism studied; row order is not kept.

Genes (131): IL15RA, BCL2A1, IFNG, OSM, IFI27, F3, PLAUR, TRIP10, NLRP3, MFSD2A, CCL4L1, GLA, PTGS2, DNAAF1, NEMP1, FPR3, TLR1, CSF1R, BHLHE22, MCOLN2, TNFSF9, KANK1, IL27, TRAF1, MTHFD2L, RAB3IP, CEBPA, FUCA1, EGR1, NQO1, DDIT4, BRSK1, CD55, CSF3, CCL4, SOCS3, NFKBIZ, CA2, GCNT1, CCR7, TMEM158, IL12B, HCAR1, CSF2, REL, PFKFB3, ADAP2, GRAMD1A, GSDME, PNRC1, CCL20, RGS1, C1QTNF1, MAP3K8, RNF144B, CXCL1, ACOD1, EXT1, LPAR6, ADORA2A, SLC30A2, RIN2, IL1A, MMP10, RCBTB2, CCL4L2, USP18, MAP3K4, CD38, CLCF1, SLC2A6, RAPGEF2, CCL14, FXYD6, IGFBP4, IL36G, PFKFB4, IFIT1, ARL5B, TP53BP2, TNF, GPR132, IFNB1, CD40, LTA, TNFRSF12A, CXCL2, CYRIA, RPS6KA1, EEF1AKMT3, FSD1L, RAB33A, HES4, IL6, PIM3, PDK4, VAMP5, HCAR2, TJP2, RCAN1, G0S2, DRAM1, KCNJ2, TBC1D9, GJB2, ITGB8, ID2, ZC3H12C, CHST7, EDN1, PMAIP1, STK26, CCL3L1, TLR6, SLAMF7, FJX1, NEU4, CCL3, EGR3, PLAU, IL23A, HCAR3, IL2RA, HS3ST1, IL12A, ZC3H12A, SGPP2, DPYSL3, CFB, TICAM1, FGL2
Column: Table_1.xls-Table_1-GENE_SYMBOL
Caption: Supplementary Table **S1**  List of differentially regulated genes that was used for the clustering analysis  Click here for additional data file

Genes (6): CCL4, CXCL1, CXCL8, IL6, CCL3, CCL2
Column: Table_3.xls-Table_3-Cytokine
Caption: Supplementary Table **S3**  p-values and significance levels for differential cytokine secretion after TLR8, TLR2 and co-stimulation  Click here for additional data file

Paper: PMC5986927
